Paper: PMC6097607
Source: Rummagene, which extracts columns of genes from supplementary tables. Genes are given as human symbols even where the study used another organism, and not in the table's order.

Column: NIHMS75471-supplement-Supplementary_Table_5.xlsx-Supplementary_Table-05-Unnamed_7
Caption: 1b-g but mutational burdens were significantly higher in hPDAC than mPDAC, with 3.3 and 1.**5**
Genes (249): USP4 GRK4 HEXIM1 PAX3 CHGA EREG PPARGC1B AQP7 MAD1L1 CREB3L2 SMARCC2 TRIO RBIS ELOB CAMKK2 ZMYND8 SALL1 PPP1R12A UGT2A1 PNPT1 KCNIP4 ZFP36L2 PRSS3 RPS6KB1 TGFB2 STK40 TPI1 AGTR2 CD8A FBXO46 SLC4A3 MAP3K7 ACVR2A RBM25 SNX21 LSR RABL2A ZNF165 LARP7 ATM TTN TMF1 ADNP2 ACVR1B PRDM8 SCN7A AASDHPPT OR4F16 SRFBP1 RASGEF1B SLC24A1 LRP8 SPOUT1 MST1 DCAF17 PPM1M SPTY2D1 TSEN2 HIF1AN MPIG6B PPP1R9B FUS RGS4 KIF26B CENATAC YAF2 ESCO2 IK RIMBP3C COLEC12 DEUP1 RNF43 RAB11FIP2 SNX27 XPA ZMIZ1 LRRIQ4 HBG1 MAT1A DEFB130A TAF1B IGF1R WAC RRP9 OR4F3 PRR20A NPNT JAKMIP2 SLC5A11 NUTM2A NBPF8 MAP3K14 SNTB2 ADGB TNPO1 CCDC150 FBXO42 MRTFA EFHC1 LIAS METTL3 PDS5B CFAP47 PABPN1 GAL3ST2 DPH5 TP53 MCM8 ATAD2 PRR20D GLB1L3 PRR20B PRX CFAP251 NEXMIF STK35 CLMN PRR20C IKZF2 SLC9A8 PRR20E LMX1A HRNR ZFC3H1 DNAJC17 SWT1 TOMM22 NUSAP1 PARP11 UGT2A2 PRKDC TNC GYPB CEP104 AMER3 SMAD2 PON3 ZNFX1 PDPR SLC6A14 SRRT C9orf43 SLC22A9 PLPBP TAS2R9 MARCKS ENTPD1 LYPD8 DENND4B BMP2K NKTR HOOK1 MCF2 CAPZA2 PTMA SYNC LRCOL1 BMP5 ARID1A NBPF9 EIF3E SMAD4 PPM1E LYST YOD1 SLC36A4 TMEM135 AASDH UGP2 CHRNA4 CLEC17A STRC FOXP2 CNDP1 KHSRP MAK16 TSGA10 AHNAK GART TCF7L2 MIDEAS DNAH11 SYCP2 FBXL5 LHCGR BCL2L12 CRIPT PPP6R2 SUPT20HL1 OR4F29 C15orf40 POLR2M MPHOSPH8 STIM2 NUMBL RBFOX3 RPL14 RIMBP3B PRR5L SEC63 CCDC110 RBBP4 MN1 DDX10 TMBIM4 MT1F ANP32A FAM209B SLC47A1 BTRC TMEM182 IFT74 BCL2L2-PABPN1 SOCS7 GCOM1 RANBP6 FMNL2 MBOAT2 ARL5A SERBP1 CAMSAP1 ARL6IP4 RIN2 POLE OR2T29 CFAP74 JPH3 KMT2D BLOC1S2 IGFN1 EPHA2 CDH26 RNF20 HNF1A GIGYF1 FOXC1 STRN3 RNF166 RNF13 TMCC1 PRKCD TTI2 KAT8 LGALS8 SCAPER STC1 NCAPD2 TGFBR2 PDE3A

Column: NIHMS75471-supplement-Supplementary_Table_3.xlsx-Supplementary_Table-03-Unnamed_7
Caption: We initially characterized primary PDAC cell cultures from **3**
Genes (2242): OR4C11 CCDC14 DRD5 MMP10 NME8 WLS OR11G2 SALL1 MSGN1 NUDT21 CPNE6 FGD6 PMFBP1 DST GAD1 NEK10 ADIRF CCNE2 CHRM3 ERBB2 ZBTB22 ADAM21 RARA MYO10 PCDH10 PRKAA1 C6orf58 LRRC8D HMCN1 FAM50B FRYL SMCHD1 TMC2 SYNJ2 LGR6 CNTNAP2 HTR2C CRYGD ZNF800 OR5T2 ACTG2 COL4A2 CCL18 HSH2D GABRA2 TEX14 EYS SPRR3 PTPN21 MTERF1 ALG9 HCAR2 SLC44A2 CDR2 CACNA1E EXOSC7 TM4SF1 ARHGAP28 ACAD10 KCNMA1 CNGB1 ZDHHC11 BCAS1 RHEB CCND3 OR7G1 FCSK NBPF9 APBA1 ING2 NCOA1 COBLL1 KRTAP4-12 CNNM2 BPGM CAVIN4 MUC12 ANXA6 SEMA6C F8 PRAMEF1 RALGDS HSPA4L ZNF155 FOLR1 PRPS2 TMC8 FAM135B MTUS2 HERC6 LMF1 NRXN1 DYNC2H1 OR7E24 COXFA4 SLC9C2 SEC24A HMBOX1 CPS1 TGM3 SCCPDH LIAT1 CFLAR LRPPRC TACC2 VWDE LSG1 GRK6 CER1 MAP3K21 MCM7 UBE2W NXN USP53 RAI14 PDLIM3 SOX2 RASGRF1 RNPEPL1 PID1 ERP44 ERI2 ITIH6 ARHGEF25 TTN NPEPPS PLA2G15 OR1J4 HJV LRP2 RYR3 CCDC150 NECAB1 ACSS1 MTFR2 PPM1E ARHGEF39 RNASE1 DPP8 GART RBMX CHRDL1 ALPG NRCAM KCNJ2 EPHA5 SLC9A4 NCAM2 ALDH1A3 MYH4 WDR33 DCLRE1A LRRN4CL PLEKHH3 SFTPD AGL UGGT2 EIF4G3 TOX4 GIMAP4 YTHDC1 SPRR2E MCPH1 PTGIS SMC4 TP53 SBNO1 RIMS3 CROCC RNF146 OR4N4 FAM47C ENTREP1 IRF6 RGS20 ZNF45 ADGRV1 USP16 PROP1 TJP2 PRDM1 OLFM1 YTHDF3 PCDHGA6 DYNLT2B GABRR3 ADGRG4 TUBB8 ROPN1 BUB1 MAP4 CUL4B SEZ6L ST3GAL5 AP1S3 UBAC1 SERPINE1 SCAF4 LDHA MREG CFAP46 SLCO2B1 ARHGEF4 NEO1 UGT1A7 OR6S1 NT5C3A NTAN1 RDH14 IVL RANBP9 CSRNP3 PSMA8 GRID2 ANXA1 SCN1A CAGE1 WTAP TPK1 TECTA YARS1 TNIP3 CLTCL1 ZNF181 YY1AP1 ATP6V1C1 PIP4P1 DNAH11 OR51E2 MSMB TMEM170A HLA-B CLIP3 ZC3H8 RPL8 MTR CRYBB1 POLR3H TNRC18 OR5M11 BRD8 COL5A1 CDH22 OR1L4 ZNF587 ITIH3 CLEC2B C21orf91 ST3GAL2 LINGO2 GRPR KCNB1 ID4 PSG5 ZNF660 ABCC2 IVD MACF1 NCOA7 KRTAP1-3 UNC13C GMPS FCER1A CR1 OPRK1 ARMH1 VWA8 KCNA4 KIAA0586 SPACA7 JAK3 WWC3 KIFC2 SCAP RBM15 TAMALIN ADAM12 SUPT16H TRIB3 RPS14 MON1A SMG8 MEDAG IGFN1 SYNE2 TRIM55 TICRR NEK9 DEAF1 POTEE LRRCC1 HOXD8 SMO MRGPRG SUN1 KCNC2 WFS1 NKD2 PRSS3 SELENBP1 ABCC3 KRTAP5-2 ADGRB3 SLC13A5 SMAD4 ANKUB1 WFDC10B SH2D4A KIF20A COL6A2 TBC1D31 ZNF770 KLHL15 KHDRBS2 JPH1 PPP6R3 TRABD C10orf71 CSF3R TPO CCT5 SPINT3 PCP4L1 BCL6 IGSF10 OR1D5 TOP1 KNOP1 CAMTA1 ACAN FN1 ADAM22 NPTN EXD2 ABHD12 AMMECR1 EPHB2 ABHD18 ERICH3 PRDM7 POTEJ ABCC9 EPPK1 TANGO6 KLHL9 AKAP17A HLX SCUBE3 SPHKAP ALDH4A1 STEAP4 ZNF776 GGT7 CACNA1H ABCB5 ZFR2 BBS12 DOCK2 SLC35F5 ZSCAN9 NFAM1 GZMA MYH3 TDG YBX2 CNTNAP3B MTX2 POLDIP2 SCN2B RIMS2 WASHC5 ITGB4 CCDC83 SYT15 DEFB119 MARK4 UNC5D UQCC4 CYP2A13 PDCD2L CISD1 AP2B1 ZNF264 PER2 ARHGAP35 TRAPPC9 TXNRD1 WDR90 MS4A18 DMXL2 FAM9B AGXT LOXL2 NWD1 FMN2 H3-3A NAALAD2 SCLY CNNM3 MT1E CDC42EP1 PRMT2IP RAPGEF4 HABP2 SLCO4C1 PDE4DIP CCDC92 SYCP1 TRIML2 PCK2 N4BP2L2 ANO3 OCRL FCRL3 GABARAP MAP9 SMARCB1 SRGAP1 ITGA11 USP44 KCNG4 DOCK3 ZNF107 PXDNL ANKS1B SELPLG RCL1 MOSPD1 CLCA1 MTCL1 LHFPL2 RPH3A RYR2 ARHGAP24 ACADS PCDH20 HYPK DNAJC6 HMGN4 SCEL ZNF814 OR4K5 UNC45B HTT SGIP1 TRPA1 RP1 MAGEA11 HDAC2 GPR20 APP ATOSA FUS ZNF28 MED30 OR4C5 BCL11A NME2 GPATCH8 CCDC181 PMS1 WDR19 DISP2 TNFRSF10A DDX3X COL4A4 NDUFS2 PUF60 KSR2 PIEZO1 PPP1R12A UQCC1 PATL1 SOHLH2 NUDT22 ZNF782 C8A RBP3 NMNAT1 ALDH3B1 OR6C1 FBN3 CAND2 TBX5 ECM1 CHRM2 TRIM2 SFMBT2 MAP2K6 TULP4 GCH1 MRFAP1L1 WDR20 TLX3 PCNX3 TNS1 MUC2 PER3 STIP1 MOCS1 FAM161A RP1L1 USP11 NLRP13 SH2D1A TMEM260 STARD9 TMEM132C BBOF1 OR4D1 TLE1 CBFA2T2 OOEP AHDC1 ATP10A TSNAXIP1 STAT3 CYP2A7 B4GALT1 CSMD3 COMMD8 ZBTB41 SEPHS2 KCNN3 RPL11 IL1RN NRP1 CBL EEPD1 CPLANE1 GSG1 BICD1 BDNF CNOT4 LDLRAD2 ARNT PLEKHA7 ACADVL PIK3C3 MRM2 LIN54 SAXO5 PARP2 SLC39A6 MS4A7 ZCCHC10 GBE1 MAGEB16 KRAS KCNIP4 PCDHGA10 ADAM30 FBXW7 BPIFB1 PALLD CHRNA9 POLR1A A1BG CUBN NHLH1 GABBR1 ACOT12 YWHAH GNPDA2 ZFR ZNF623 TOMM5 CNGA3 RCOR2 TMCC2 JPH3 CCDC158 DNAAF8 WWP1 NOTCH2 SYNC EMCN RAB3GAP1 RPL22 SLC4A5 URGCP IFT80 PRPF19 NOL4 EPHA10 PRRC2C MGAT3 CORO2A AFG3L2 FLT1 GRIK1 LANCL3 ABCC5 IGF1R GRIN2B DDX11 ATP6V0B SNCAIP SETDB1 HTR2A HSD3B2 DIAPH2 MAGEC1 BCKDHA TRAPPC10 DGKI CAPN3 MOSPD2 MUC22 ZSWIM3 HIPK4 SIRPB2 TREM1 GPR85 KDF1 ALDH1L1 GPR61 CALD1 BMP8B FRRS1 ZNF521 BAIAP3 PEG3 CRY1 TMEM132E RAB11FIP3 SLC6A4 RACK1 ARHGEF11 LNP1 USP6 TLL2 IL1RAPL2 GK5 KTN1 CAPRIN1 ALG11 CIP2A CLP1 FARS2 CFAP144 RBMXL3 CHRDL2 ZNF484 CTR9 CCND2 SALL2 MRC2 NCKAP1L TMEM18 LILRA4 CCDC51 FGF17 CAPNS2 IQCJ-SCHIP1 ATXN3L SNX2 ZBTB12 COL8A2 MYH7 EBF1 RNF220 FAM135A SIPA1L2 CD207 PAPPA SYNDIG1 DPP6 GRK4 TRPV3 TBK1 FCGBP LPL HNRNPU GDAP1L1 CCR1 TPSD1 NLRP3 NELL1 EGLN2 SLC9A3 NBEA RASL12 CA9 COX18 PARP4 LOXHD1 SET ZNF746 HSCB MIA3 PCDH7 SPTA1 ZNF595 FOXR1 CA10 APCDD1 RRAGA ROMO1 PNISR TDRD6 PCF11 BTRC EPHB6 NR1H4 FZD10 TBC1D19 TNRC6C UTP14C BMX OR2G6 LRATD2 RARS1 DCHS1 NAA15 GFM1 CTBS SLC5A8 LRRK1 CHRNB4 MBTD1 ZNF7 UBR1 PALB2 EFR3A RAPGEF2 HFM1 ARMC9 PRAG1 DGLUCY BOD1L2 UGT2A1 EDN2 FRMPD1 NRXN2 TNFSF14 TNFSF12 VMAC SDK2 PEX6 ATP1B1 UQCC6 TFPT RNFT2 MSH3 IGF2BP3 AP5Z1 GLI3 KLF6 CRTAM ZNF17 FAT4 PIPOX DLG5 PRKACA CIMIP1 OR2M3 SLC16A7 MTMR3 PRTG AIPL1 FREM3 CDH8 U2AF1 EDF1 HOXD13 MCOLN1 OR13F1 MRPS11 ARID1A ZNF599 TRPM6 ZC3H13 PRICKLE1 ATXN7L2 CR1L SLIT1 OVGP1 KLHL36 A2ML1 BRINP3 TMEM200A PDC ALPK3 PLEKHG4 COPS9 ZNF205 NOTCH4 HMGCL ZNF469 EPHA4 FANCI SYNM RPS15 GK G3BP2 HOXD3 GPRC5C IGLL5 SPTB SPATA31D1 TAF2 NUDT10 CYS1 DRC7 ATP13A5 NPHS1 FOXA2 C3orf18 SLC24A5 METTL25 PCDHGA3 MADCAM1 MAGEB4 ABCA13 BCKDK RASGRP4 PLXDC2 FOXO3 NTRK1 PRDM2 ARID3A CLEC18B ZNF30 CD8A PYM1 GANAB TPR CFAP54 H1-4 SCYL2 FRAS1 PECR DOCK6 CTAGE1 ARHGAP10 POTEM KMT2D BARD1 NPY4R FHDC1 IFIT1 WNK4 BZW1 TFF3 LHX8 PAGE5 DCAF4L2 WNT7B RTN4RL1 GOLIM4 ESS2 DOLK ACTB TPCN1 ADAD1 RAG1 CCDC152 RNF139 RBCK1 AP1AR CBLN1 ALMS1 TMED4 RLF KCNF1 EPM2AIP1 GCN1 ARHGEF17 FNDC1 INTS5 SORCS3 FAU COL6A5 SAA2 VPS4B ACTR5 ZNF19 EPB41L3 ZNF644 CAND1 ACSM2A CD209 SH3RF2 IRS1 GNAO1 SEMA3E PCDHAC1 RECK MYOM2 S1PR3 SENP3 PPP1R10 SLC39A9 RBBP8 ZNF438 HEG1 AP3M1 SYS1 MED23 C8orf34 CLEC14A CPO IK OR2C1 EFHC1 RUVBL1 YJU2B MANBAL DYNC1H1 CACNA1A HNMT SDK1 MECOM TKTL2 ROPN1L TM4SF20 AMPD1 CSF1R CYP2J2 MCMBP LCA5L DUOXA1 ANKRD11 TRIM73 RSL1D1 ECE1 MRPS35 C5AR2 CBLL2 EFHC2 SH3D19 SPATA3 MGLL KCNQ3 MYO7A TAF4 CYB5R4 ARHGEF7 AHNAK2 KRTAP9-7 DPH2 SPATA31F1 LZTR1 SLC8B1 DMBT1 NECAP2 RFK HRH2 TERB1 ASB4 TGM5 RGPD3 TBC1D8 ZBTB16 LAMA3 LRP2BP SLC25A25 ZNF536 SLITRK3 OTOG SLC35F4 RFX7 CLEC17A TMEM14B ENO4 SUN3 FBLN5 ST6GAL1 COL4A5 SYTL2 TNFSF12-TNFSF13 SLC6A15 RNPEP MYO9B USP12 CUL3 CFHR3 HNRNPA2B1 CAPZA1 OGFOD2 SCN2A DVL2 ZNF90 RLBP1 OR2A2 KCTD1 GOLGA8S MMP15 COL12A1 EFHB UNC5C MESD CHTOP ZNF613 RRBP1 CDH23 GRTP1 SH2D3C ERV3-1 RPL28 RASAL2 NPRL3 MRPL3 MDC1 ELOVL7 MAGEB3 ARHGAP26 ZSCAN12 MUC5B ECSIT POTEC TTR NUP98 COL7A1 LCAT FBXW10 ERN2 LPAR6 RAB11FIP2 ABCB11 GPR12 LILRB3 DNAJB9 MYO1E CMYA5 ZNF382 SFSWAP PCDH15 LNPEP ARHGAP4 PRG4 SLC30A6 METTL3 ZNF512 PRB2 FOXN4 RNF103 PRKD2 NALCN EDC4 ERBB4 DNAI3 RBL1 ATG101 FGD1 KLRC4 GLIS1 PHF13 AREL1 TRERF1 CCPG1 UGT2B17 LONP1 DKC1 UTP15 PRDM9 SMCR8 SPAG5 GABRA1 UBE4B STK32B GALNT17 RIOX2 TDRD15 NUP214 ZFC3H1 GABRP GDF6 ATRNL1 NHSL3 MARK3 UNC93B1 KCNA1 KIF1B DCX HCAR3 ST6GALNAC1 NLRP8 EMP2 DYTN FGFR1 VAT1 TM7SF2 ABCC10 KMT2A ACTN4 CHEK2 AIFM1 NPC1 ESCO1 ACACA CCSER2 PREX1 ZNF569 RIMBP2 GDF9 OTOA N4BP2 VAX1 MUC20 IFNA2 SRL GPR37 C11orf42 OR56A3 IFT74 ZNF878 OR51Q1 FCRLB ZNF275 ACTR3B COX4I2 PARP12 GPX5 PROX1 LDB3 DSE IPO9 NBPF10 CNTLN MYCN BRWD1 LMO7 MDGA2 SUSD6 COL6A3 NEB RGMA KCNIP1 FLG TTL SMPD4 TIE1 GNL3 AVPR2 ZNF527 KIF26A HOXA10 IL17RA HOXC9 ADCY8 NRXN3 MICALL2 GABRR1 SRGAP3 PCMTD1 ZDHHC5 PHF3 RESF1 ADAD2 SLC16A6 PBX2 MATR3 KCNK13 MTCL2 TRIM60 AHNAK NHSL1 DENND4B MDN1 ASB18 KIF19 THSD7B ZNF442 IMPA1 FABP3 OR2T3 ZMYM2 PPP3R2 FRMPD4 ZSWIM9 RBKS RBM4 PIK3CB MOAP1 SMARCC1 PCDHB8 ATXN1 SOX5 GAB1 MYH14 OR6B3 GBA2 PRB4 TPTE2 RGPD4 ALDH18A1 B4GALNT4 CPVL USP43 EDIL3 CFAP77 CYFIP2 PLXNA4 ZNF185 KPRP NUP160 UBR4 CTSS GREB1 PCDHAC2 NOC2L CD14 WDR5 NAMPT SKA1 INCENP NOTCH1 TMEM132D USP32 IMPDH1 ZNF502 KLRC1 NME1 RFPL2 PKHD1 ARHGEF18 NBPF14 MAEA SGMS1 CSRNP2 SCHIP1 NEIL1 LRBA NMT1 GLG1 AGPAT1 DIP2B NLRP4 GPR180 ATP2A1 STPG1 DIP2A CRY2 KRT40 PDHA2 MST1 ZSWIM5 PRSS58 NES SGTB NT5DC1 RFT1 USP36 C16orf90 DRC11 IL17F LRRC66 LIPK A2M XIAP NHSL2 KCMF1 CA4 MICU3 OR8H2 CFH PTPN23 OR4D11 DLAT LILRA5 METTL8 AMZ2 LAMC1 ZNF416 DSP KNSTRN PDE6B GUCY1A2 PCDHGA1 NME1-NME2 DCAF13 LRRC32 NTRK3 DLC1 SLITRK2 ITPKB ZBTB5 WNT9B LBR GPR151 LYZL2 ROCK1 TUBA3D MAP1A GALNT5 FAM76A ITPR2 COMMD3 GJE1 EHBP1 LAPTM5 NAV3 COL22A1 KIFAP3 ZNF286A KIF5C TNFRSF12A KIF4B ZFP30 ANKFN1 CHRNA10 ARHGAP21 AP3B2 ZBTB25 SRRM5 NEK4 FNBP1L ADGRL1 SKIDA1 COTL1 GRHL2 F12 AGBL1 NBPF20 MAP2K4 PRMT1 FOLH1 HAP1 GPATCH1 CDK5RAP3 SNRNP35 ANGPTL1 RNF215 DSPP SPIDR PES1 EDDM3B OSMR CREBBP SLCO3A1 DNAH2 KLHL14 ZNF365 TRPM2 LENG8 SMG1 HTR5A GJB4 SPEF2 MAP1B VIT TMEM131L UNC80 INTS2 CAMKV EML4 MYOCD CDH13 KIRREL1 TMEM39A TTC21B FNIP2 PPP1R9A NDUFA3 RNF212 PPIF CD247 KLHL4 CSMD1 ANKRD36C CDKN2A ZNF225 MME TFAP2D SUPT6H ACE ARHGEF1 OR13A1 FBLN2 PISD RBM17 GAST SPOCK3 SPMIP3 TAOK1 RNF213 PSPH MORC3 CELSR3 UBN1 PLEK KRTAP6-2 BUB1B PCDHA9 TKTL1 PRDM8 COMT BIRC6 DNMT3A AHCY OBSCN CADM1 TMTC1 ZNF354A GPM6B SETD1A MCF2 TECRL FASTKD3 TAF7L GPR158 NAPG WRAP53 RIPOR3 CUL9 SYNE1 SHISA4 CRISPLD2 TMC1 STK25 LILRB5 NTM ARHGEF26 ZFHX3 DDX25 EXOSC9 TXNRD3 KLB ANKZF1 CDC27 CHST10 MUC17 SORL1 EML6 GABRB1 GAB2 LGR4 GLB1L3 LAMA4 TPH1 XBP1 RSPH9 SCN3B LTBP2 SNTG2 DACH2 PSMB10 QKI DNTTIP2 HSPH1 GALK1 PKLR HTR1D PLEKHH2 NLRP11 ANKDD1B GALNT12 PIEZO2 PARVG DBX2 SLC38A9 PYGO1 DNMT3B ZNF568 RGS8 MUC6 C9orf43 CCDC39 SIX6 MRGPRE RAB5A XPR1 P2RX4 CALR3 DNAH1 SETBP1 CARD11 AXL PRUNE1 ZNF789 IQUB SPANXC PAPPA2 TAT NT5E CCDC169-SOHLH2 SCN7A RNF157 SYT14 KIAA1210 SERP2 ISCA1 PKD1L2 NDN NFRKB MYO18B CSPG4 SPTLC2 PCDHA4 FRMD1 ASMTL KMT2C INTS10 LRRC36 DOCK10 KCNK2 TJP1 PRB3 CPSF2 DNAH14 ZNFX1 TSHZ2 PDZD4 OR51G1 GPHN LARP6 APOB B4GALNT3 ATR RBM7 TINAG PDZD11 FMO3 RPAP3 ZNF16 SLC35G5 CCDC87 PCBP2 DNAAF1 DNAH6 PGBD2 CRB1 MYPN ZFP37 NEUROG1 ABHD5 CDHR2 RNASE6 SLC67A2 SMARCA4 ZNF106 SLC7A14 KIAA1549L UBTF LKAAEAR1 CCNA1 UNC79 MUSK OR13G1 FBXO45 DRG2 APLP2 ZNF729 AP3B1 PCDH11X ANTXRL CRACDL CYP11B1 EVC2 FANCB ADAMTS12 IQSEC3 ANTXR1 ZSWIM2 ASAP1 MAP3K20 SMARCA5 LCOR ERCC6 TRPC1 QSOX1 TG DLL4 AR PABPC1 CSTF2T ATP5MC2 AURKC VAV1 RFPL3 OR2T8 USH2A GCGR LAMP2 TRIM51 KRTAP10-4 CSF2RB NAV1 KRT84 TUBB3 DGKG NCOA6 FAT2 HOXB13 SLIT2 ARFGEF1 PHLDB3 CPN1 DCC RBM10 PAK5 OGFR SUN2 TNFSF13 GABRA4 OR4N2 SH3RF3 STOML1 DNAH7 HEATR5B COL14A1 CSK LGALS16 NR0B1 GPR132 IRX4 GH1 ZNF583 MAX CNTNAP1 STRN3 RAD54B MATN1 ALDH9A1 COPA NEU3 TCF20 XDH BCAP31 HTR2B ART5 INSR TDRD9 SYT10 SLC22A11 PLCG2 PROKR2 SGPL1 LRRK2 TNR ZFYVE9 OR2T34 PCLO HIVEP1 TRAF3IP3 GABRB2 STAB2 LAMC3 TESPA1 FBXW5 VWA7 CAMSAP2 TTC39B HEATR5A ZSCAN2 PGGHG STK31 CANX ITGA7 HDAC9 ZG16 NBPF1 ARHGEF28 FAM91A1 PCDHB6 OCLN TAFA5 GET4 TRPV5 SMARCA1 ABCB1 CFAP206 SLC23A3 HSPA2 DNAH5 CNGB3 OR2T11 CIROZ PRRC2B GOSR2 PNPLA3 DSC2 BANF1 USP8 TNFRSF10D SLC3A1 ZNF341 TRNT1 MMAB BAIAP2L2 PLB1 IL18 NT5C1A EML5 ANKRD35 ABI1 WNT2B MAP2K3 ZMYM3 MOV10L1 LTBP3 COL11A1 PARD6A CD80 NBEAL2 ST3GAL4 TAS2R43 NXNL2 HLA-DRB1 DRD2 ABHD11 LRP1B FERD3L GOLGA6L2 GNG11 PALS1 ASF1B CRISP3 TMEM232 CLNK CXCR6 ADAMTS9 DDX43 PPP1R3F ARL14EP RPRD2 RO60 EPB41L1 SCN11A DSC3 ZNF135 AXIN1 PPP1R18 SLC19A1 PRKDC CACNA1B TIMM17A PLS3 FAM47B PAPOLA FBXO24 FERMT3 GOLGA8R EIF4G2 GOLGB1 TMEM164 AOX1 CHD1L GLYCTK NAA25 TEKT4 ESR2 CCNL2 CBX7 UMODL1 TMPRSS11F CCNF TLR7 INHBA WDFY3 RAPGEF6 MMP16 MAGEB5 CDH5 IL12A KCNH5 MSL1 WDFY4 INSIG1 RYR1 NECTIN2 ANKEF1 ABHD14A CCNI2 PPP2R5C MAGED2 SMARCC2 ALKBH7 TRMT61A CSMD2 AHCTF1 HSD17B11 GCNA NPY1R RBM25 PRMT9 ST8SIA4 KCNJ3 ATP1A2 ZNF529 CACNA2D3 SETD2 EIF4A2 OR6T1 PRUNE2 VEGFC SPINK5 CHRFAM7A SLC6A16 NRP2 PTPRD EPS8 CTNS TMC7 NFASC GDF10 SLC39A4 GEMIN5 NCKAP5 ATP4B YOD1 SHANK3 VCL IL13 SAMD9 DCAF7 RCOR1 RAB41 GRK7 ZIM2 SKA3 OR4C6 WEE2 PHYHIPL PRKD1 ANO4 XPO6 PLA2G7 PPRC1 RNF32 LRRC59 MCM3 ZNF195 NT5C1B-RDH14 VPS11 PPP2R3A POFUT2 IKZF1 ZFP69 KMT2E SMAP2 ZBED11 ZNF212 FOSL2 FHOD3 KANSL1 GPX1 CARD9 EFCAB6 FAM53A EXOC6 VSX2 ABCB7 PIGM CLOCK ZSWIM8 MYO18A EIPR1 KRTAP5-5 NPAS3 DDX42 CARD10 PLPP5 KHDC4 PRRG3 ITPRID2 AKR7A2 FBXO10 COL6A6 ZNF483 LYG1 OR51S1 DISP3 PZP GNAT1 RDX ADAMTS10 PLCL1 DCAF12L2 SCIN HIVEP3 TMEM63A MYO9A RTN1 OR52A1 TNN OTOF NUTM2E DIS3L2 CETN3 PIGT INSYN1 PDZRN3 UGT1A3 XK RNF6 NOLC1 RB1CC1 SIN3B ACSL4 ABCF1 ZNF143 MCM6 SFN EEF2KMT SYN1 HMGCR FAM186A MMUT RBMXL1 MUC3A CD2 POLA1 KRT33B HSD17B4 MUC4 MPG LUZP2 NOX1 COL21A1 ASPN ADAMTS7 ZNF263 THBD SERPINA10 CNTN4 LETM1 RGS12 PSG3 AMOTL1 SRXN1 ANAPC2 MAGI2 ABHD1 MAGEB1 CLEC2D BICRAL AGAP6 PHF2 ASPM DRC5 RTF1 SLC13A3 CBLB ACSM5 POR SERAC1 CDK16 ZC3H3 ZMYND11 ZNF608 NOS3 TXNDC9 CAP2 KLC1 ANKRD27 EVA1C GTF3C1 HSBP1L1 CRHR1 MITD1 FCRL5 LYAR IRX3 HBM GFRA3 NAP1L2 FLNC CLPB OR4K15 HMGA2 C6orf118 DNAH8 WFIKKN2 ARV1 TSEN54 SH3YL1 CHL1 GBA3 SLC9A2 GNAS PCDHB10 KRTAP4-11 DRD3 RPAP1 NLRC5 ABCA9 RNF181 DNAH10 OR6C74 WAS MADD ADAMTS15 OR2T6 ZEB2 COMMD3-BMI1 PKM SOCS5 HERC2 NCBP3 CPE SVIL YBX1 NUCB2 NANOG ITPRIPL2 FSIP2 FMN1 TRIM22 COG1 SEC31A CRYBG2 ERBIN MAS1 OR51G2 CECR2 OR2M2 PCNT PLEKHM1 IMMT UNC13A ELP4 KIF1A RNF152 FGF6 MMRN2 WDR44 KRTAP4-8 ENDOV TSSK2 BRK1 PDCD1 OR1M1 CCDC7 TFPI2 TENM1 CEP68 CREB3L2 TIGD1 FGFR2 SCG2 FBXO3 ADAMTS18 RTN4IP1 SYT8 KRT81 HOPX MAP7D3 EFNB2 DGAT1 VPS13C DHFR ZNF618 FLRT2 ANAPC11 ADRA1B OR51M1 MAGEB2 CACNB1 AQR QPCT OR10K2 LAS1L GSTA1 SFI1 SRP72 VCX GRIK3 TCF4 ZIC5 GRIA1 FAM81B PROCA1 NMI CDH11 CELSR1 FER1L6 RPS3A TCHH RNF43 SREBF2 DAP3 ITGA5 HUWE1 DLL1 COL5A2 HSPA13 CNTN6 PCDHGB3 ATP5F1B OR10D3 MSLN SGCB NHS SCAND3 CNTNAP5 FMO4 F2 ZNF141 ZCRB1 PIK3CA TBX19 ADCK5 HMOX2 CCDC73 ZNF468 PCDHGA11 DSCAML1 RILPL1 NBPF3 LRP11 CYBB MUC16 DOC2B COL13A1 ZP3 CTSG ESF1 TMEM201 COL4A1 KDM7A LILRA2 SPEG RAC1 CCP110 TIGD7 STX17 DHX57 PLEKHG1 FHIP1A RNF216 PRL MTMR9 STARD13 CCDC88C AP2A2 COL2A1 AKAP1 WIPF3 GZF1 DNAJC10 DNAH3 FCGR1A FAM13C HECTD4 BPTF LACRT SERPINB4 RC3H1 ZNF202 GLO1 TUBGCP6 HSPG2 FGB RUSC2 PIGO PTPRQ POM121C NOVA1 HOXA4 CPB2 DGKA ITPR1 SLC25A4 ADNP2 CLPTM1 ANKRD50 CASP8 PPFIA3 PROCR FHIT CT45A5 GPX3 RPS6KA5 KDM3B RPS28 YIPF1 REV1 DNAH17 TSPAN15 GTPBP1 ADGRL3 CLSPN DSCC1 EXTL3 ERLIN1 SPG7 MEFV ATP11C TMEM131 TRIM28 CFAP43 LMO4 CS DNASE1L3 CD274 CCDC85A TMPRSS13 RETNLB ATP2A2 RABGAP1L RRP12 COL15A1 OR2A25 CEP95 GPR65 PDZRN4 SNX19 MEIS2 HHLA1 SCN10A KIAA0319L HLA-A ARHGAP40 TC2N GRIN2C POTEG FAT3 H1-7 NIM1K MSH6 AACS HOXD11 DACT2 CHST13 ADCY9 PDE3A CATSPERB PRSS8 ADAMTSL3 AKAP13 FANCF SPATC1 ARHGEF19 HYAL1 PREX2 CATIP TSHZ1 DLG2 USP40 ZNF384 CLEC4E UCN LAMB3 PLXNB1 NUP35 ABCB8 TMEM42 STOML2 FURIN
